Paper: PMC5454448
Source: Rummagene, which extracts columns of genes from supplementary tables. Genes are given as human symbols even where the study used another organism, and not in the table's order.

Column: emm201756x1.xls-Supple_T1-Unnamed_1
Caption: Click here for additional data file
Genes (9): C2, C3, C4A, C5, C6, C7, CD1A, CD4, SLC25A5
